Paper: PMC4580625 (part 7 of 22)
Source: Rummagene, which extracts columns of genes from supplementary tables. Genes are given as human symbols even where the study used another organism, and not in the table's order.

Column: pone.0138726.s006.xlsx-Immune_molecular_modules-BTN3A1_mod
Genes (94): ABCG1 FCHSD1 SCYL3 GBP5 CDC42SE1 PARP8 EXOC8 XRN1 USP19 GOLGB1 RICTOR TMEM140 BTN3A1 RNF31 SMCHD1 POLB CASP8 HERPUD2 POLR2A TRANK1 BTN2A1 MBD5 ZBTB49 ARRDC3 GBP2 C2CD3 RAB37 PAPOLG PIP4K2C LPIN2 PPP2R5C SMTNL1 TBCC FAM111A YTHDC1 DGLUCY WIPF1 STK4 ZC3HAV1 GBP6 NDC80 EPHB1 MECP2 MKLN1 FMR1 TAP1 RFFL BLTP1 TUT7 CCDC30 FAM8A1 AKNA BLZF1 SRBD1 RSBN1L RESF1 SPG11 TMF1 ZCCHC2 CIB3 HLA-E GATAD2A KDM5A GBP1 PARP9 UBR2 VCPIP1 N4BP2L2 SEMA4D HSH2D NLRC5 BRCA1 CYREN TRIM56 NF1 DDX60 BTN3A2 TBC1D20 TOPORS ZNF350 ATXN7 LRRC37B ARID4B CARD8 EYS SNRK PIK3R5 CCDC186 CELF2 APOL2 ZNF18 RBBP5 CRNKL1 APOL6

Column: pone.0138726.s006.xlsx-Immune_molecular_modules-C5AR1_mod
Genes (100): BEST1 CDKN2D MBOAT7 TFE3 UBE2D3 ATOSB PRMT2IP GLUL RAB5C LAMTOR3 RTF2 CYRIB CTBS C5AR1 VDR BCL3 CYB5R4 PICALM CACUL1 SLCO3A1 RRAGD RAB11A CPQ LSP1 SUSD6 RNF149 DAZAP2 CHMP3 STK38L HNRNPH2 OAZ2 TOX4 WBP2 PPP1R18 RALB LRRC25 SRGN FAM53C GNAI2 NINJ1 XKR8 CMTM6 TMUB2 RIT1 TREM1 SLC43A2 CPPED1 NUMB CEBPB FMNL1 PTAFR RBM23 RBM47 ERF PITPNA TMEM167B LAMP2 PCBP1 ELL RAB7A PPP3R1 SUPT4H1 MLF2 NCF2 GNB2 LYN HSD17B11 RGS19 BID AKIRIN1 GNAI3 ADAM8 LCP1 RARA RAB21 SPI1 RAP1A RAB35 DENND5A GLT1D1 DEDD2 ZFAND3 NRDC RASGRP4 ATP6V0B TPD52L2 ANP32A NAMPT ABHD5 RGS2 CHMP2A RTN3 UBE2R2 SDCBP VASP IFNGR1 PILRA TLE3 SOD2 RAB5A

Column: pone.0138726.s006.xlsx-Immune_molecular_modules-CCR1_mod
Genes (99): CHSY1 PRELID1 APOBEC3A QKI THEMIS2 TYMP HIF1A LMO2 CCDC9 SEC24D CHMP2B DNAJA1 VAMP3 CPEB2 UBE2D3 PRMT2IP CALCOCO2 NAGK PLSCR1 PLEK MYD88 UNC93B1 AP5B1 CHMP5 BNIP3L TENT5A TOP1 RILPL2 TPM3 NFIL3 OASL TNFRSF1B B3GNT5 CCR1 TNFSF13B CXCL16 STX11 RAB8A ETV6 PIK3AP1 MLKL CLEC4A DISC1 IL1RN GADD45B SCO2 GNG5 LACTB EVI2A MX2 ITPRID2 SRGN GORASP1 ELF4 CLIC1 PPCDC SRA1 FFAR2 TOR1A PATL1 PTPRE ERP44 TOR1B SAT1 CLEC7A ACOT9 ELF1 IL27 CCNK RAB24 IRF7 NAPA CASP1 SERPING1 RHOT1 ARF4 FGL2 SASH3 RAB1A PRKAG2 TASL SECTM1 PLAUR C4orf33 CTSS GNAI3 ACSL3 NMI SIGLEC14 ABTB2 DHRSX SRGAP2 CARD16 UBE2L6 MTMR6 CIMAP1B LGALS9 DRAP1 SQOR

Column: pone.0138726.s006.xlsx-Immune_molecular_modules-CCR2_mod
Genes (100): PUDP STT3A PSMD1 RBX1 ATL3 GON7 CLTA SAC3D1 GIMAP1 PLPBP YWHAE MRPL36 SUCLG1 TXNDC15 COPS4 PNPO EMC8 GNPDA1 CHCHD1 MRPS23 VAMP8 LFNG SNX17 SLC35C1 TESC TMEM102 CALHM2 COQ5 MAP3K7CL SLC1A5 CLU ACRBP TIMMDC1 HMGCL EFTUD2 UBL4A CAVIN2 MRPL15 LDAF1 FPGT DYNLL1 F13A1 DNAJC7 COA3 VKORC1L1 MED20 NDUFV3 FARSA NDUFAF3 SLC35A1 SUCLA2 PAGR1 MPLKIP FZD2 TMCO1 TMEM101 ABHD6 AHSA1 VPS33A DCAF7 MLEC SIRAL1 PSMD10 METTL13 ETFA PPP2R1A DNAJC8 PGRMC1 JAGN1 PSMB5 PDK4 ELAVL1 DUSP7 SLC29A3 NRGN NSDHL UBTD2 GIMAP7 CHTF8 QNG1 PRDX1 SNAPIN TMEM250 EIF2S1 CCR2 PRKAR2B YWHAG CBR1 BLVRB STIP1 SUFU CHCHD4 MKKS NDUFA8 EIF2S2 UTP11 MRPL51 KEAP1 MRPL18 EFNB1

Column: pone.0138726.s006.xlsx-Immune_molecular_modules-CCR3_mod
Genes (97): STX3 PPP4R1 P2RY13 XKR8 DPEP3 PPP1R11 YIPF3 ZNF746 FXR2 YPEL3 RPS6KA5 OAZ2 RGL2 OTX1 MAX TAF12 IKBIP CCR3 ARFIP1 PANX2 NCOA4 MAP2K4 PISD ATG16L2 ABHD4 ARSA FOXO4 TOPORS CEACAM3 LPAR2 C3orf62 MNDA MPZL3 SCYL1 FAM174A TRAPPC14 IRAG2 RPGRIP1 VRK3 STARD10 MAP1LC3A PAIP2 PSME3 INKA2 EPS15L1 COP1 UPF1 ST6GALNAC2 MAP7 NDEL1 DPEP2 SLC44A2 ARHGAP25 WBP2 CCNDBP1 BANP DAPK2 ADGRE3 CLEC9A ICAM3 CXCR2 CRACDL PIP4P2 AOC2 BBIP1 MTFMT GHRL POLB ARHGAP9 KRT23 SLC45A4 VMP1 FGD3 ABHD3 AVIL CALCOCO1 ABTB1 DNTTIP1 AOC3 DPF2 MLF2 FRAT1 MED25 MPPE1 ZDHHC18 HSPA6 UIMC1 PHOSPHO1 OSGIN2 MNMIP1 MPZL1 CCDC125 TIGD3 PBX2 ITM2B ASF1B MTG2

Column: pone.0138726.s006.xlsx-Immune_molecular_modules-CCR4_mod
Genes (89): BCL11B ITM2A CDR2 FAAH2 RCAN3 CD40LG GCNT4 GOLGA7B PI16 TSPAN18 HKDC1 FBLN7 IL7R FBXL16 RTKN2 DUSP4 TCEA3 ST8SIA1 IL11RA CD5 GPA33 TBC1D4 PPP1R3F TESPA1 MAL CFAP36 LRIG1 WNT7A TNFRSF25 CD6 THEM4 NOS3 FAM241B TTC39C CD28 MDFIC IL2RA ATP8B2 FBXL8 FHL1 NEFL HABP4 ACE CAMK4 GREM2 CCR4 CEP170B ST6GALNAC1 HLF AQP3 SARDH ANK3 TCF7 MFHAS1 PLCL1 ACSL6 DGKA TMEM116 ISM1 AXIN2 GRPEL2 GALT INPP4B MORC4 SLC22A23 TRIM46 CDC14A HPCAL4 AP3M2 ADAMTSL5 TJP3 PTPN13 FOXP3 TRAT1 SUSD4 CTLA4 MCOLN3 DPP4 BAG3 ZDHHC11 TSHZ2 ICOS ACVR1 HAPLN3 CACNA1I RNF207 ALS2CL VSIG1 FHIT

Column: pone.0138726.s006.xlsx-Immune_molecular_modules-CCR5_mod
Genes (99): SLC35A4 FUNDC2 TRMT5 SLC38A12 AAGAB MRPS23 UBL4A YWHAG XRCC6 ABRACL ICAM2 MRPL17 DDB1 CCR5 TXN2 ACP2 CXCR6 STT3A PHB1 MRPS28 AIFM1 KEAP1 CRTAM PRPF19 CYP4F22 EEFSEC MRPL14 RYR1 PTGES3 EFNB1 RNF187 SLC35C1 TUBB ICMT PMVK MRPL51 GIMAP6 SLC25A10 PSMG2 ELAVL1 ACAT1 NDUFAB1 UTP11 EIF2S1 GIMAP1 STIP1 SLC1A5 APOL3 PSMA5 GNPDA1 PTPA PDZD11 PRDX6 YWHAE PGRMC1 RBX1 PNPO LFNG GPI SUCLA2 ETFA TXNDC15 COPS4 PSMD1 HSPA8 NUP62 MRPS18B ACAA2 HDAC11 PPIL1 MESD PPIB CALHM2 NDUFA8 LPXN DUSP7 PRDX1 MTLN APEH QDPR COA3 RPN2 RTCB PRDX4 SRPRB CBR1 MLEC DNAJC7 ATP1A1 FARSA DYNLL1 SLC29A1 CCR2 MRPL15 EXOC4 NDUFAF3 TMEM102 SEC61A1 TMEM101

Column: pone.0138726.s006.xlsx-Immune_molecular_modules-CCR6_mod
Genes (75): ID3 ZNF439 LPAR5 GRAP EHD3 AGPAT5 TRAF3 MGAT5 FBXO10 IL24 VPREB3 FCRLA ARMCX2 SPIB LY9 PFKM TCL1A LGMN CCR6 PDLIM1 SLC35F2 VEGFB ZNF395 JAM3 TNFAIP8 DIPK1A DTX1 TGIF2 BEND5 ZNF607 RHBDD1 LIMS2 SAV1 ALDH5A1 ST6GAL1 CHMP7 CYP2U1 GCSAM DCK FAABTP CYB561A3 ZFP82 BTLA LIPE ZNF260 DBNDD1 TOP6BL STRBP TSPAN33 BLCAP PARP1 PMEPA1 POLH ZNF775 ZNF671 QRSL1 CR2 MMP11 SHMT2 WNT10A GPR18 SEL1L3 ZNF594 CD79B DNAJC16 AIDA NFATC1 TMEM156 BET1 GNB5 PYCR3 PKIG ZNF232 FCMR ITM2C

Column: pone.0138726.s006.xlsx-Immune_molecular_modules-CCR7_mod
Genes (98): NPM3 NOG SLC35H1 RPS3 RPS4X EEIG1 LTA RPL19 RAPGEF6 PLEKHB1 RPL13 RPL32 RPL13A IFT38 ATG9B RPL3 LEF1 SH2D3A PCED1B PPARD RPLP0 BEX3 TFAP4 CNOT12 RPL30 SOD1 GAMT AGMAT PELP1 TNK1 RPS10 APBB1 C12orf57 ZNF444 TACO1 RPSA CEP68 PRKAR1B HID1 HABP4 UXS1 MPI ANKRD46 CHMP7 ATIC CCR7 OCIAD2 LRRN3 FBL MCF2L SUSD3 MRPL50 PEBP1 MAL CFAP68 RPS6 MORC2 SVIP TMEM25 EMG1 NUDCD3 SAYSD1 MZT2A DPH5 MORC4 TMEM204 NOP53 RPL36 TNFAIP8 PLPP6 MAGEH1 RPS25 LMO7 STMN3 PRR3 RPS12 TUBD1 ASF1A ST3GAL3 POLR1E WDR89 GRAP HSD17B8 SIRPG OVGP1 MTRFR LSR ABLIM1 FAM162A FASTKD4 CD27 LDHB PKIA LDLRAP1 RPL4 AKAP1 TESPA1 NLE1

Column: pone.0138726.s006.xlsx-Immune_molecular_modules-CD101_mod
Genes (100): ADISSP CAMK1 PNKD MRAS PLXNB2 STAC3 DPYSL2 PLCB3 CCDC88A SLC39A11 DLG4 CES1 ADAP2 HK1 YIF1B RAB34 CLEC10A TPP1 CD300C MGST1 FBP1 ZNF385A CSF1R SLC44A1 CYFIP1 GAS2L1 RTL8C GLMP LOXL3 CPVL COL8A2 ALDH2 KDELR1 MAN2B1 NHSL3 MS4A6A UQCRC1 RTN1 TGFBI CLCN5 FCN1 RIN1 ANXA2 NIBAN2 RPS6KA4 CD36 YWHAE ASGR2 HADHA HNMT COMT SUMF1 LRMDA CARD9 TM9SF4 ERMAP CD1D CREG1 PKM TNFSF13 ITSN1 KCNK6 DUSP3 UBXN11 TMEM144 SLC43A3 FXYD6 TTYH3 EPB41L3 RHOU CRTAP RRAS FUCA2 INSR FAM20C MS4A7 STAB1 AP2S1 ENG LRP1 FZD1 PLA2G4A TTYH2 RNH1 VTI1B CD68 KCTD12 IQSEC2 NAGA PLD3 COMMD9 EFTUD2 ARHGEF10L ARSD CD33 CD101 NEURL1 CTSB SLC7A7 CD86

Column: pone.0138726.s006.xlsx-Immune_molecular_modules-CD14_mod
Genes (100): SLC49A3 GLB1 MACROH2A1 NANS SLC31A1 RAB32 PSAP FAM110B CD68 NKIRAS2 ATP6V0C ALDH2 S100Z PIGS VIM CD14 CLEC5A ALDH3B1 GAA HEXB TNFSF13 LTBR CD300C APLP2 ADAP1 FAM20C CTNNA1 PRDX3 CATIP CTSD KCNQ1 GRN SMARCD3 LAMTOR1 FBP1 MFSD1 SMCO4 UBAC1 C19orf38 HM13 CREG1 IFI30 SGK1 AGPAT2 PGLS TPI1 NAPRT S100A4 SUMF1 TMEM167A TBC1D2 CSTB RNPEP COQ2 LAPTM4A PLEKHB2 CTSB MCOLN1 ARPC1B SEC11A MAN2B1 SCPEP1 NRM HADHB TK2 TOR2A CTSZ GNA15 LEPROT HMOX1 MAPKAPK3 NPC2 LAMTOR2 EMILIN2 CSTA QSOX1 MGST1 MS4A6A LOXL3 DUSP3 ANXA5 KCNK6 GAPDH CTSA ATP6AP2 HOMER3 EIF4E2 SERP1 SLC7A7 CFP GSTO1 ZBTB47 HAAO SH3BGRL3 CORO1B LRMDA MGST2 CHP1 PGAM1 POLR2E

Column: pone.0138726.s006.xlsx-Immune_molecular_modules-CD151_mod
Genes (99): ENO1 STK32C RNH1 FAM20C SLC35F6 PKM COMMD9 PLCB3 ANXA2 DDX41 GAS2L1 YIF1B SNF8 ASGR2 TMEM150B FBP1 ADAM15 CSF1R MGST2 LRMDA ASGR1 CDK5 ATP5PB SPTSSA CYFIP1 P4HB RAB34 ALDH4A1 CD151 EIF4EBP1 FUCA2 GUSB CTSB ROGDI IL17RC PLOD3 ATP5F1B GSTP1 PTPN18 VAMP8 CD33 FAH PLD3 TMEM205 CAPNS1 PLA2G15 REEP4 GET3 G6PC3 RCAN1 DDX49 SUMF1 KDELR1 ABHD8 VTI1B DUSP3 NIBAN2 SLC43A3 NAGA CARD9 RTL8C LGALS1 UQCRC1 RRAS COMT BLVRB GPX1 FAM50A FSTL3 EFTUD2 PAQR4 TXNRD2 HK1 CLEC10A JOSD2 SLC27A1 CUEDC2 KIAA0930 SLC39A11 CAMK1 HADHA MS4A6A RPS6KA4 ERMAP TMED9 DHRS4 SNX17 ALDH2 HNMT FCN1 AP2S1 SMCO4 EIF4E2 MGST1 SERPINB6 GPBAR1 CD300C MTCH2 YWHAE

Column: pone.0138726.s006.xlsx-Immune_molecular_modules-CD160_mod
Genes (97): MVD CHST12 RTKN PRF1 RHOBTB3 MLC1 YES1 KCTD10 RUNX3 VANGL1 HOPX ADGRB2 SAMD3 OSBPL5 IL2RB PCDH1 POFUT4 TOGARAM2 NCALD SH2D2A TRPV3 CEP78 LRRC43 SLFN13 LIM2 MAPRE2 C1orf21 ELOVL6 MYBL1 FGFBP2 TBX21 SH2D1B S1PR5 PHLDB2 FEZ1 PDZD4 CHST2 PDGFD RASSF1 CD247 ABCB1 FSD1 TIE1 TFDP2 LDB2 PTGDR SSX2IP UAP1 ERBB2 GZMA ADGRG5 CLIC3 LGALS9B B4GALT6 ABHD17A KLRD1 NMUR1 CD160 ST8SIA6 RMDN3 YPEL1 GNPTAB COLQ LLGL2 CD7 AKR1C3 SPON2 GNLY KLRF1 FCRL6 SLC4A4 MMP23B NKG7 FAM110C ADGRG1 ARK2C MIB2 CTSW MATK PYHIN1 SLAMF7 ERMP1 USP43 TBC1D31 KLRC1 ENPP5 NPC1 NCR1 NCAM1 SGSM1 P3H4 NUDT11 GZMB PRSS23 TTC38 PAFAH2 ARVCF

Column: pone.0138726.s006.xlsx-Immune_molecular_modules-CD163_mod
Genes (100): GALNT2 SIRAL1 NCKAP5L FAM20C DLC1 C1QA VSTM1 ACVR1B PDSS1 FBXO9 SCPEP1 CD163 COLGALT1 SMAD1 ADAM9 ADGRE1 EMILIN2 TRPM2 DDIAS DRAM1 CYP1B1 RHOU ENTPD7 KCNE1 CYYR1 PNPLA6 SLC28A3 TPK1 HK3 AGFG1 RNASE2 C1orf162 MS4A4A GBGT1 TMEM167A GPR137B FAM151B GSR NTSR1 SLC25A24 ST6GALNAC3 TBC1D8 MERTK IDH1 FAM89A C1QB MROH6 E2F2 OTULINL PCOLCE2 LAIR1 KIAA0930 QSOX1 CD44 SIL1 ARHGAP18 PDGFC SORT1 MMP14 SLC25A40 FAM20A SLC1A3 PRICKLE4 ACER3 GNA15 COPA SUMF1 SIGLEC12 GPR84 ALDH3B1 PKM HGF GAS7 GAPDH METTL9 C1QC GNS PLA2G15 VAT1 RAB13 STEAP3 TP53I3 CYP19A1 BCAT1 C3AR1 OLFML2B SH3BGRL CD163L1 SMPDL3A CDK5 SDHC SH3PXD2B FLVCR2 PARL TDRD9 TMT1B MARCO ITGA7 NCKAP1L AP3B2

Column: pone.0138726.s006.xlsx-Immune_molecular_modules-CD164_mod
Genes (100): SASH3 RAP1GAP2 PPM1L RAB6A ARHGAP18 PDE4A ACSL3 GALNT3 GOLIM4 ELMO2 VPS37A IMPA1 SLC27A3 GFOD1 EIF4G3 ADCY7 SNTB1 DNAJC13 SUSD1 SPTLC2 ZNF440 SIRT2 RIOK3 IGFBP7 TPST2 RRBP1 SLFN12 ATP8B4 LMO4 GCH1 B4GALT6 ETNK1 BMPR2 CD164 USP33 CHST2 TENT5A USO1 STOM TMED7 JAZF1 PALLD ITGAM RHOC EPAS1 HIPK2 DAB2 GALC DNAJC1 ACBD5 UEVLD PDLIM5 LIMK1 YAF2 MAGT1 HAVCR2 DLD CTBP2 JAK2 PEX2 ADRB2 GPR141 MR1 ASCL2 RO60 TGFBR1 SETD3 NFKBIB VPS26C SPPL2A NR1H3 VPS16 CD244 FOSL2 TTC38 BZW1 ZEB2 RAP1B VPS26A ACLY WDFY1 NME8 OSBPL5 TENT2 GPD2 MLC1 UBE2F KIFC3 KCTD10 ATG12 FBXO6 SLC20A1 COPB1 SNX14 CASP10 EFR3A NXT2 UTRN ATAD2B RPS6KC1

Column: pone.0138726.s006.xlsx-Immune_molecular_modules-CD177_mod
Genes (97): KCNE1 TDRD9 MROH6 OPLAH HP ATP6V1C1 COLGALT1 XCR1 TSPO ENTPD7 NLRC4 EXOSC4 EMB NECAB1 NTSR1 PECR ZDHHC19 APCDD1 LAIR1 SHOC1 GADD45A CYSTM1 ROM1 KLHL2 ARG1 ALPL SPATC1 PLB1 IL1R2 IL18R1 IRAK3 GRINA PPM1M PDGFC RNF146 CAPN13 NAIP KLF14 AP3B2 LTB4R HK3 PFKFB2 CST7 ITGA7 GBA1 FCGR1A SLC51A GPR84 DDIAS UPP1 TLR5 MAPK14 LILRA5 CD177 PGD CD163L1 ATP13A3 PCSK9 OLAH ST6GALNAC3 STXBP2 DNAH17 FAM20A FKBP5 MMP9 PCOLCE2 CR1 S100A12 HPGD SNX3 FCER1G GRB10 FHIP1B GALNT14 CDK5RAP2 RNF10 KCNG2 MYO10 ITPKC DACH1 MLLT1 KCNH7 S100A8 CYP19A1 MCEMP1 KCNMA1 AGFG1 MFF STOM POR BATF ECHDC3 GYG1 HSD3B7 VWA5A SIGLEC9 CLEC4D

Column: pone.0138726.s006.xlsx-Immune_molecular_modules-CD180_mod
Genes (90): DYNLL1 FH ATG4C ALKBH1 PTCRA CD180 ZCCHC10 SAC3D1 LILRA4 SHMT2 MLYCD AARS1 LYL1 HSPA4 PDLIM1 DARS2 SMG9 ELAVL1 TMT1A JAGN1 ZNF232 ESAM CCR2 TXNDC15 ZNF581 TRMT5 RNF170 MRM2 GATB SLC25A19 CHTF8 APEX2 ABHD6 HMGCL SYPL1 PLD4 SNRNP25 TGIF2 ST6GALNAC4 TNFRSF17 CCNQ UNC45A SCAMP5 MRPS18B HIBCH TTC9C ZNF816 ZNF691 SEH1L TSPAN33 ZNF672 RBM4B FARSA LSM2 AKAP19 METTL13 TOMM34 TLR7 GCNT1 PARP1 ITM2C DCTPP1 PNPO PWWP2B CCR6 GATD3 UCP2 POLR3K TMEM102 GNAZ PRICKLE1 HDHD2 PTPRO MRM1 RUFY1 BET1 TP53 SNX8 COQ5 JCHAIN PTGS1 ABHD10 MRPL15 RHOBTB1 FAM50B LFNG ID3 PCK2 PARVB CNDP2

Column: pone.0138726.s006.xlsx-Immune_molecular_modules-CD19_mod
Genes (94): LARGE2 FCRLA BCL11A BLNK SMC6 STRBP KHDRBS2 BCL7A BLK KMO EBF1 FADS3 ZDHHC23 PKIG ADAM28 CD79A HLA-DOB BEND4 LARGE1 PLEKHG1 CDCA7L RABEP2 PNOC KLHL14 FCER2 CD79B MOB3B OSBPL10 CR2 CLEC17A TCL1A IFT57 HLA-DOA SWAP70 CRIP3 BANK1 MS4A1 FBXO10 TSPAN13 ZNF821 COBLL1 AFF3 POU2AF1 BEND5 FCRL1 RASGRP3 PTPRK GGA2 CD22 TAPT1 CD19 RAB30 TCF3 LAMA5 DPF3 GNG7 SEL1L3 DENND5B SNX22 LAMC1 CNR2 ABCB4 STAP1 QRSL1 PCDH9 FFAR1 TCF4 DYNC2I2 CD72 TNFRSF13C TOP6BL QSOX2 CCDC191 FCRL2 NIBAN3 USP6NL SCN4A C12orf42 DERL3 NEK8 SAV1 PMEPA1 CD40 E2F5 RALGPS2 ZNF860 PLPP5 P2RX5 CCDC106 TPD52 VPREB3 PAX5 PAWR ZCCHC7

Column: pone.0138726.s006.xlsx-Immune_molecular_modules-CD1C_mod
Genes (83): VPREB3 KLK1 SHMT2 SNRNP25 TSPAN3 CPNE5 IL7 HDAC9 HLA-DMA AMFR TMT1A HLA-DOB SYNPO PRICKLE1 NXPH4 CD79B TSPAN33 MEF2C HLA-DOA DYNC2I2 BLCAP EAF2 PAOX POU2AF1 CHAD TNFRSF13B FCRLA DYRK4 PNOC ZBTB32 BLNK PLD4 GPATCH11 GPT2 CD79A BHLHE41 GATM C1orf115 DUS2 PKIG CCDC50 CD1C TRAF3 HLA-DPB1 CLIC4 SYBU LHPP MOB3B MGAT3 KMO FAABTP OSBPL10 TBC1D9 SYPL1 METTL25B BCL11A EHD3 CLMB SMARCB1 SNX8 PMEPA1 BACE2 WDR11 HLA-DMB C11orf24 KCNN4 IRF8 CYB561A3 QRSL1 ACP5 SPIB WNT16 ATG4C SWAP70 CCDC106 CXXC5 CD74 SLC50A1 PPP1R14A ACSF2 DRAM2 VAV2 PDLIM1

Column: pone.0138726.s006.xlsx-Immune_molecular_modules-CD1D_mod
Genes (100): TPPP3 PEA15 ASGR1 MPEG1 MTMR11 MS4A7 CD68 ALDH2 FCN1 RIN1 CRTAP FBP1 PNKD ZDHHC1 COMT SLC46A2 LDLRAD3 CPNE8 CPVL ARHGEF10L CPM PLXNB2 SERPINB8 HNMT TGFBI KDELR1 VENTX TPP1 CTSH MRAS DENND6B CARD9 CAMK1 TNFSF13 IQSEC2 UBE2E1 MGST1 NETO2 FUCA2 DUSP3 AP1S2 TMEM150B EIF4EBP1 HCCS CTSB ANXA2 FOLR2 KYNU COMMD9 SLC7A7 MS4A6A MAN2B1 RTN1 ATP6V1F TMEM205 CD1D CSF1R AIFM3 RAB34 ZNF385A GSTP1 PID1 MYCL ADAM15 PLA2G7 CD33 INSR CD300C OAF MS4A14 AFMID ERMAP ALDH1A1 NAGA UBXN11 PLD3 HEXB CREG1 S100Z SPTSSA CD86 LRMDA CNTLN RPS6KA4 IL17RC UGGT2 GAS2L1 S100A10 CCDC149 STAC3 CLEC4G FXYD6 NIPSNAP3A SRD5A1 SLC43A3 MARVELD1 HOMER3 ZNF503 CST3 CACNA2D3

Column: pone.0138726.s006.xlsx-Immune_molecular_modules-CD2_mod
Genes (77): SLC2A4RG TESPA1 GRPEL2 CD27 PDGFB LRFN3 CDC25B DRC2 HSD17B8 NCOR2 TMEM204 OPTN HABP4 TJP3 NAP1L4 ITM2A NMT2 LIX1L TRIM35 ABHD14A RASSF7 CFAP36 AQP3 USP20 ANKH CD3E CCDC167 CD6 WDR89 THYN1 SKAP1 GIMAP5 GIPC1 CD5 LCK TECR CD2 CNPY4 FAM171A1 PRDX2 IFT38 LIMA1 GPR171 IL32 PCED1B APBB1 GOLGA7B LAT FLT3LG LDHB SOD1 BLMH SIRPG IL7R HSPA8 CCDC85C PRKCQ IGFBP3 DCP1B MRPL49 BCL11B PERP LIME1 OGFOD1 CD3G CASP6 PLEKHB1 MKS1 AGFG2 ATP6V0E2 UBASH3A CD3D GRAP2 RRS1 LDLRAP1 ASF1A AMIGO1

Column: pone.0138726.s006.xlsx-Immune_molecular_modules-CD200_mod
Genes (90): C12orf42 LCN10 BCL7A TEAD2 PCDH9 LARGE1 BCL11A BLNK LAMC1 MS4A1 SAV1 CYP2U1 CNR2 KLF8 ZNF860 ABCB4 MMP11 P2RX5 TSPAN13 TCF3 HS3ST1 CDCA7L FCRL1 PKIG CD72 PMEPA1 ZNF711 SNX22 LAMA5 TOP6BL FADS3 SCN4A DERL3 SLC9A7 GNG7 PLPP5 HLA-DOA DPF3 KLHL14 SWAP70 DDR1 CD79A RALGPS2 TAPT1 ENAH CCDC106 TPD52 NIBAN3 IFNLR1 QRSL1 QSOX2 ZNF318 BTLA MGAT5 PAWR PTPRK IFT57 AFF3 CLEC17A NEK8 ZCCHC7 CRIP3 SEL1L3 FCRLA CD19 BANK1 BEND5 DYNC2I2 AIDA ADAM28 SMC6 PNOC TNFRSF13C MOB3B LARGE2 BLK TCL1A HLA-DOB ITPR1 CD200 FCRL2 STRBP E2F5 STAP1 CD22 KHDRBS2 CD79B BEND4 C11orf24 FCER2

Column: pone.0138726.s006.xlsx-Immune_molecular_modules-CD22_mod
Genes (94): CNR2 MS4A1 FBXO10 TCL1A HLA-DOB GNG7 PKIG DENND5B PAWR NIBAN3 TSPAN13 ZCCHC7 CD22 QSOX2 DPF3 ZNF860 KMO SLC2A5 RAB30 BLK KLHL14 OSBPL10 CCDC32 BCL11A SWAP70 CDCA7L COBLL1 CCDC106 LAMA5 DERL3 PMEPA1 KHDRBS2 RABEP2 RALGPS2 EBF1 LARGE2 FCRL1 FADS3 TPD52 TNFRSF13C MOB3B SNX22 RASGRP3 CXCR5 LARGE1 BEND5 STRBP CLEC17A CD40 TCF3 NEK8 SYNPO ADAM28 BANK1 DYNC2I2 CELSR1 E2F5 CR2 PAX5 FCRL2 FCRLA CD79A USP6NL BLNK TCF4 CD72 PLPP5 BEND4 DDR1 SCN4A SLC9A7 TOP6BL GGA2 PNOC CIITA SIPA1L3 LAMC1 FCER2 PCDH9 FFAR1 AFF3 ABCB4 HLA-DOA ZDHHC23 BCL7A PLEKHG1 STAP1 SMC6 SAV1 SEL1L3 POU2AF1 PTPRK CD19 QRSL1

Column: pone.0138726.s006.xlsx-Immune_molecular_modules-CD226_mod
Genes (95): PLCH2 ABCA3 SGSM1 CELSR2 VANGL1 SOX13 NFATC2 TOX OSBPL3 HEG1 SEMA4C ELOVL6 TBX21 ZFPM1 AUTS2 STK39 PAFAH2 STAT4 OTUD7B CRY1 C1orf21 SLFN12L ST6GALNAC6 ATP10A SSX2IP TSEN54 TSHZ1 AJM1 MYBL1 SLFN13 RORA CAPN15 TXK SUN2 CROT DTX3 ZAP70 SAMD3 NCKAP1 POGLUT3 CHPF BIVM ARL4C NCALD HOXB4 ADGRG1 LLGL2 DOK6 TGFBR3 C19orf12 ADGRL1 CEP78 PPP2R2B ZFYVE28 GAREM2 ADAMTS10 INPP4A P3H4 PLCXD2 SH2D2A DENND4C JAKMIP2 TTC22 GFI1 SYTL2 TIMM29 TFDP2 NLRC3 CACNA2D2 ZNF831 TATDN2 LLGL1 KLHDC4 PTPN4 FKBP11 HLCS SBK1 CD247 TMEM181 CD226 MTERF2 DENND1B SYNE1 PRKCH TBC1D31 ITPRIPL1 ERMP1 PYHIN1 PDZD4 SSBP3 RUNX3 TNIK ST8SIA6 EIF5A2 NPC1

Column: pone.0138726.s006.xlsx-Immune_molecular_modules-CD244_mod
Genes (96): MLC1 TBC1D31 NAALADL1 HAVCR2 PDGFD PDIA3 KLRF1 TBX21 OSBPL5 PIGT NCR1 SPN UCK2 GNPTAB CMKLR1 HES6 TTC38 CAPN15 CHST12 KLRC1 ARVCF SLAMF7 NKG7 POFUT4 GFOD1 AKR1C3 KLRD1 FEZ1 PHPT1 MATK CEP78 PAFAH2 LIM2 PPM1L ERBB2 JAG2 NPC1 SLC2A8 PLAAT3 PDE6G IL2RB TOGARAM2 ENPP5 SYNGR1 RMDN3 SPIN4 CD244 KCTD10 IGFBP7 S1PR5 ELOVL6 LRRC43 FGFBP2 SSX2IP SYT11 B4GALT6 TSPOAP1 HOPX MMP23B NMUR1 GNGT2 CHST2 NCAM1 CLIC3 RHOBTB3 ABHD17A RHOC NR1H3 C1orf21 HYOU1 GK5 PRF1 MVD GZMB PTGDR FASLG VANGL1 ADGRG5 ADGRG1 BNC2 SIRT2 AGPAT4 CD160 SH2D1B DAB2 PRSS23 SPON2 RASSF1 CERCAM QPRT HIPK2 PDE4A TES PCDH1 GNLY NCALD

Column: pone.0138726.s006.xlsx-Immune_molecular_modules-CD247_mod
Genes (96): TOX PTPN4 SPON2 MMP23B IL2RB STK39 NCAM1 RUNX3 LCN12 GZMA C1orf21 EBF4 AKR1C3 NFATC2 ERBB2 C1orf174 MYBL1 UAP1 KLRF1 NKG7 TFDP2 COLQ PLEKHF1 ZFPM1 MIB2 NCALD LLGL2 SBK1 SGSM1 PRSS23 TRIM17 CLIC3 P3H4 MATK MAPRE2 ADAMTS10 LIM2 PDZD4 MVD NCR1 MLC1 ELOVL6 TBC1D31 GZMB HOPX PAFAH2 CHPF TOGARAM2 FASLG NMUR1 PRKCH KLRD1 NAALADL1 NPRL2 ZAP70 CTSW PRF1 FEZ1 NPC1 ST8SIA6 SH2D1B CD226 CAPN15 PPP2R2B STAT4 ARVCF DOK6 SAMD3 CD247 PYHIN1 CD7 TTC38 SLA2 S1PR5 VANGL1 ADGRG1 SLFN13 TBX21 KLHDC4 YES1 SH2D2A CEP78 SSX2IP FGFBP2 TSEN54 ENPP5 CHST12 RMDN3 AUTS2 TMEM181 DTX3 SEMA4C PTGDR ABHD17A PDGFD GNLY

Column: pone.0138726.s006.xlsx-Immune_molecular_modules-CD248_mod
Genes (91): LDLRAP1 NAP1L4 PLEKHG4 LYPD3 SPOCK2 MRC2 CD3E ZNF662 NPAS2 CD3G NAA16 REG4 LSR SLC4A10 COL6A1 HSPH1 LTK ATP6V0E2 NRCAM CD8A DSEL GRAP2 NUCB2 SLC25A15 CACHD1 FBL CAMK2N1 FASTKD4 STXBP1 ARHGEF4 OXNAD1 CA6 CD8B PNMA1 MACROH2A2 SPEG NBL1 MATCAP2 FLT4 CDC37L1 PRKAR1B DSC1 THEMIS NELL2 NLGN2 ARMH1 PHGDH PCSK1N FCGBP SEC14L2 FBXO32 SFRP5 LRRN3 CCDC78 MTFP1 MXRA8 CD248 NPM3 APBA2 EVPL MEST LEPROTL1 CEP41 GAL3ST4 CCR7 TSPAN15 S100B CD3D ROBO1 DOCK3 TBC1D10A SHANK1 CFAP68 SLC35H1 DKK3 GZMK ASIC1 ZNF14 SIRPG PCED1B FOXJ1 PSD PTK7 CRTAM GIPC3 HSD17B8 PPM1N MMP28 RBM20 NOG SLC16A1

Column: pone.0138726.s006.xlsx-Immune_molecular_modules-CD27_mod
Genes (83): LRFN3 NR2C2AP PYGO2 MAGEH1 WDR89 PRXL2B LCK EEIG1 CASP6 ANKH TJP3 RUVBL1 LIX1L AGFG2 CD2 BEX3 SOD1 TFAP4 FAM162A PDGFB NOG CD40LG PYCR2 THYN1 TESPA1 MORC2 CCDC167 NPM3 FBXL16 SIRPG AGMAT HABP4 FAM171A1 SUSD3 CD3E RASSF7 DMAC1 TUBD1 GPR171 ASF1A SIT1 GIMAP5 CD5 HSD17B8 LDLRAP1 NIF3L1 MRPL50 MORC4 TMEM204 CD27 AQP3 PCED1B CD3D PLPP6 MPI THAP11 OLFM2 LDHB NCOR2 MAL C12orf57 HSPA8 IFT38 PRKAR1B FBLN5 TEF TNFAIP8 SAE1 CCR7 IL32 NOSIP LRRN3 ATP6V0E2 CD3G PLEKHB1 OCIAD2 PAFAH1B3 HKDC1 MKS1 OGFOD1 LTA PRDX2 ORC5

Column: pone.0138726.s006.xlsx-Immune_molecular_modules-CD274_mod
Genes (98): UBE2L6 ETV7 PHF11 PARP9 IFIT3 TNFSF13B RIPK1 TASL SMCHD1 DRAP1 PATL1 TRIM5 TRANK1 ZBP1 FFAR2 IRF2 DAPP1 OASL DDX60L LYSMD2 TRIM22 ZCCHC2 MX2 FMR1 STAT2 TNFAIP6 IRF7 NMI ZNFX1 CLEC2B TAP1 SERPING1 RBCK1 DOCK4 PANK2 XRN1 GBP1 GBP2 SEC24D IFIT2 MIA3 PARP14 ZNF200 RSAD2 ADAR CEACAM1 SAMD9L HERC5 TNFSF10 GPBP1 MX1 IFI16 BATF2 ACOT9 ISG20 CFAP58 PARP10 CADM4 NUB1 TDRD7 CD274 TRAFD1 APOL1 GTPBP2 RIGI SAMD9 TRIM21 KPNB1 PLSCR1 NBN CHMP5 SHISA5 KPTN KIAA0319L DTX3L PRKD2 CASP5 CMPK2 CIRSR FAM8A1 TOR1B IFT56 IFIT5 SRBD1 IFIT1 SELL USP25 IFITM1 IFIH1 PML NT5C3A NTNG2 APOL2 SLC5A9 SP110 NAPA BLZF1 CCDC146

Column: pone.0138726.s006.xlsx-Immune_molecular_modules-CD28_mod
Genes (92): TNFRSF25 ITGA6 CTLA4 AMIGO1 RASGRF2 CDC14A ITK TRIM46 NIPAL3 HABP4 GOLGA7B HPCAL4 RETREG1 MID2 CD6 BCL11B BAG3 MFHAS1 DOCK9 NOS3 CD28 AXIN2 INPP4B FBXL16 FLT3LG THEM4 FAAH2 MAL VSIG1 CAMK4 MAN1C1 EDAR IL7R TRABD2A LEF1 TESPA1 HAPLN3 PLEKHB1 RCAN3 CACNA1I PLCL1 RHPN1 MLLT3 TLE2 SLC22A17 TTC39C DPP4 LRATD2 PBX4 TJP3 ADAMTSL5 ANK3 CD5 PPP1R3F WWP1 TSPAN18 TC2N PRKCA ACSL6 AQP3 ATP8B2 DGKA TRAT1 CEP170B LINS1 CFAP36 TBC1D4 IL11RA TCEA3 ALS2CL UBASH3A EEIG1 TMEM116 LMTK3 ICOS WNT7A CDC50B FAM241B RNF157 CDR2 AP3M2 EPHX2 HID1 CCDC85C LRIG1 NAP1L3 MDFIC GCNT4 ENO2 ST8SIA1 TCF7 CCR4

Column: pone.0138726.s006.xlsx-Immune_molecular_modules-CD300A_mod
Genes (99): OAZ2 ATG3 RTF2 PDK3 RAC2 ARHGAP9 PRR13 RAB5IF MXD3 MXD1 OSTF1 ITPK1 LAMTOR3 CXCR2 BIN2 STARD3 RNF13 LRFN1 RAB8B NADK RGS19 ARHGAP27 HLA-C CLEC2B CASP4 VRK3 PPP1R18 RAB35 VASP ADAM8 HSPA6 PDLIM2 TBK1 MOB3A SDCBP SLC15A4 LY96 HLA-B SUPT4H1 TMEM50A ITM2B SSH3 WAS JPT1 CEACAM3 CD53 HSD17B11 PAK1 YIPF3 HLA-E LAT2 LASP1 BID FCGR2A MYO1F ARHGAP30 APOBR H2AC6 TLE4 CHMP1A PPCDC UNC13D FMNL1 COP1 OSBPL2 GMPR2 FKBPL CXCR1 TSC22D4 SERTAD3 B2M F11R MVP RNF149 RNF19B CD300A SIGLEC5 RALY CYRIB PTPN12 NCF2 PPM1A LITAF IFITM2 TAF12 EFHD2 TSEN34 DAPK3 DNTTIP1 CANT1 WBP2 SDF2 IKBKG TNFRSF1A RBM23 VAV1 MNDA TOX4 TFE3

Column: pone.0138726.s006.xlsx-Immune_molecular_modules-CD300C_mod
Genes (100): GUSB FBP1 ASGR2 OAF ANXA2 ALDH2 AP2S1 NAGA IL17RC CSF1R FOLR2 HMOX1 GPBAR1 GSTP1 EPB41L3 CPVL PLXNB2 MS4A6A CD300C FAM20C ASGR1 CD68 MPDU1 SRD5A1 SCPEP1 TPP1 UBXN11 AIFM3 CAPNS1 EIF4E2 BLVRA MS4A7 PNKD FUCA2 IFI30 GNA15 SUMF1 MAN2B1 ADAM15 RNH1 CST3 CAMK1 PSAP SLC7A7 COMT COMMD9 IQSEC2 AP1S2 CLEC10A CD1D TGFBI RPS6KA4 CD86 PLCB3 HNMT PLD3 CD33 ADAP2 LRMDA LGALS3 RIN1 STAC3 CYFIP1 LOXL3 SLC43A3 RTL8C GLB1 SMCO4 TTYH3 UQCRC1 KDELR1 HEXB HK1 CREG1 FCN1 LGALS1 CYBB ZNF385A ADA2 MGST2 ATP6V1F NEURL1 FXYD6 RAB34 SNF8 MGST1 EIF4EBP1 PKM CD36 MTMR11 MRAS RRAS CTSB NIPSNAP3A SLC39A11 CARD9 NIBAN2 DUSP3 LILRB4 TNFSF13

Column: pone.0138726.s006.xlsx-Immune_molecular_modules-CD300E_mod
Genes (99): RAB39A TMED5 MPEG1 PLBD2 TICAM1 PLA2G7 TTYH3 S1PR3 NID1 TPP1 NHSL1 RNH1 EAF1 CD300C STARD8 NIBAN2 NAGA ARHGAP31 SLC43A3 CDKN1A P2RY2 CNTLN DIAPH2 FXYD6 CD68 ARHGEF10L TGFBI DAGLA PNP ZNF385A MITF MTMR11 MAFB FUT4 SRC DUSP6 AGPAT3 SPHK1 ADAP2 CPED1 NEURL1 EPHB2 CYBB CPNE8 STAC3 EPB41L3 INSR PTX3 SDC3 CPVL UBXN11 LGALS3 RPS6KA4 ATF5 KCNMB1 ADA2 CES1 NLRP3 CTIF MAFG SLC7A7 EREG CARD9 BLVRA MS4A7 OAF MFSD2A IL1B HBEGF TPMT RAP2B TMEM170B LRP1 CD86 CCDC88A PLXNB2 MRAS IQSEC2 CYFIP1 PRLR FUCA2 PSAP CD300E FGD6 SCARB2 RIN1 LILRB4 AHR NHSL3 FCN1 KLF10 ATF3 PEA15 TNFSF13 MAN2B1 MYOF UGGT2 SASH1 SGK1

Column: pone.0138726.s006.xlsx-Immune_molecular_modules-CD302_mod
Genes (100): SDHB ZSWIM6 CD93 SPG21 FKBP15 PRKACA ZNF804A BNIP2 MTMR14 EVI5 LEPROT TKT WBP4 MCL1 CD302 KIAA0513 SLC31A1 RHOA SLC49A4 FGD4 MANBA MICU1 ZBTB47 PRCP NACC2 CTNNA1 DNAJB12 LILRB2 ADAMTSL4 CORO1C ATP11A DOCK2 ARHGEF11 DGKG LTBR DAP TTLL4 KDM1B TPCN2 BAIAP2 CPNE2 PLBD1 ZNF710 HSBP1 NPTN ASAH1 VAMP3 NUDT16 AKIRIN2 ACSS2 SMIM3 SSR1 RXRA JKAMP USP3 RNF130 CCNY TRIM8 SLC31A2 PLXDC2 LILRA1 ARF3 AHCYL1 APLP2 CDC42EP4 HADHB HK2 ATG7 CTSS PPT1 FLII GINM1 CHP1 RTN4 CCDC47 MCTP1 TM9SF2 TIMP2 COTL1 DMXL2 MACROH2A1 CFP CERS2 FAM131A MAP3K3 CD300LF FKBP1A ZDHHC7 SLC15A3 TRIQK TRIOBP KLHL18 MAPKAPK3 GLIPR1 MID1IP1 CYRIA C9orf72 MBOAT1 SULF2 NCSTN

Column: pone.0138726.s006.xlsx-Immune_molecular_modules-CD33_mod
Genes (100): LDLRAD3 MS4A14 FBP1 ZNF697 MITF SLC2A9 SLC46A2 FXYD6 PLXNB2 MRAS ASRGL1 TPP1 LOXL3 CD36 CMTM4 PLD3 GLB1 HOMER3 CRTAP SRD5A1 CD86 MTMR11 CPNE8 MAN2B1 TNFSF13 ASGR1 RPS6KA4 TMEM205 MARVELD1 CACNA2D3 ADAP2 CAMK1 CARD9 CCDC149 AP1S2 UBXN11 COMT CTSB PNKD INSR S100Z CPVL CSF1R LRMDA MGST2 PLCB3 CREG1 ERMAP TM9SF4 FCN1 HNMT NKIRAS2 NIBAN2 COMMD9 SLC43A3 HEXB MS4A7 IQSEC2 EIF4EBP1 ADAM15 VIM SLC37A2 ALDH1A1 NAGA CD68 PLA2G7 MYCL KCTD12 AIFM3 TGFBI SLC7A7 DLG4 MS4A6A VENTX ALDH2 CD300C CD33 CYFIP1 DUSP3 CST3 SUMF1 HAAO RUSC2 MGST1 LRP3 OAF RAB34 RTN1 KDELR1 CNTLN ANXA2 TMEM150B ZNF385A ARHGEF10L IL17RC GAS2L1 KCTD15 CD1D FUCA2 MPEG1

Column: pone.0138726.s006.xlsx-Immune_molecular_modules-CD36_mod
Genes (100): CCDC88A CTIF ARHGAP31 KCTD12 VCAN SLITRK4 FZD1 RNF217 MPEG1 CPM SLC43A3 CTSB DIAPH2 ADA2 PLCB3 SHTN1 MARVELD1 CPNE8 TMEM150B LOXL3 CNTLN ZNF385A PNKD NHSL3 MS4A7 VIM MAP2K1 ARHGEF10L NAGA INSR CD300C MGST1 MS4A6A SERPINB8 TTYH3 ZNF503 CSF1R SLC44A1 AP1S2 CD33 DUSP3 FAM20C TNFSF13 MITF PLD3 RUSC2 ITSN1 DLG4 COMT DPYSL2 ALDH2 CYBB SGMS2 LDLRAD3 FXYD6 ANXA2 SLC39A11 CPVL FCN1 FUCA2 CLCN5 SRD5A1 TM9SF4 CARD9 CRTAP IQSEC2 SPRED1 CYFIP1 ASGR2 LRP1 PLBD2 MAN2B1 RTN1 MRAS TGFBI COL8A2 IL17RC SLC7A7 STAB1 NCEH1 NIBAN2 PLXNB2 GASK1B NLN RIN1 EPB41L3 CREG1 TPP1 CCDC149 TMEM144 ERMAP CD68 UBXN11 CD36 ADAP2 FBP1 HNMT AIFM3 SGK3 RAB34

Column: pone.0138726.s006.xlsx-Immune_molecular_modules-CD37_mod
Genes (94): CD72 KMO FCRL2 PIP5K1B ZNF821 BCL7A CD19 CPNE5 PAX5 WDFY4 PIP4P1 FCRL1 SWAP70 LARGE1 POLD4 RASGRP3 FCER2 CD40 CDCA7L FCRLA MOB3B USP6NL KLHL14 CYB561A3 CD79A CD37 OSBPL10 AFF3 CNR2 LAMC1 ZNF860 PAWR CD79B SCN4A SPIB BLNK SYNPO COBLL1 DYNC2I2 TCF4 ZCCHC7 DERL3 STAP1 HDAC9 FADS3 LARGE2 MS4A1 DENND5B CLCN4 NIBAN3 RUBCNL BCL11A SNX2 STRBP TSPAN13 ADAM19 PMEPA1 EBF1 ADAM28 TNFRSF13C TCL1A SLC2A5 GNG7 ABCB4 DUS2 RALGPS2 TCTN1 PNOC PLEKHA2 PLPP5 POU2AF1 SNX22 FCHSD2 DTX4 MEF2C HVCN1 BANK1 FFAR1 KHDRBS2 PKIG GUCD1 CCDC106 CD22 LAMA5 CCDC32 CRIP3 CLEC17A P2RX5 HLA-DOA DPF3 VPREB3 BLK HLA-DOB PLEKHG1

Column: pone.0138726.s006.xlsx-Immune_molecular_modules-CD38_mod
Genes (98): CD38 GNPTAB GNLY MLC1 PIF1 PPP1R9A ST8SIA6 ERMP1 NCR1 SH2D1B RAMP1 AKAP5 VANGL1 CPLANE1 ZBTB16 ARHGEF12 DERL1 SSX2IP CLIC3 SMAD5 FASLG KLRF1 NMUR1 AKR1C3 PRF1 GFOD1 YPEL1 LRRC43 CD160 CARMIL3 PTPRB FAT4 B3GNT7 CAPN15 RAB27B SPON2 S1PR5 SLFN13 ARK2C GSE1 CEP126 TNFRSF11A TOGARAM2 NUDT11 TTC38 PDGFRB B4GALT6 RMDN3 CRIM1 AMOT ERBB2 OSBPL5 AGK CHST2 POFUT4 MVD TIE1 DHCR24 TERF1 CHST12 YES1 IL2RB PCNX4 PCDH1 MAPRE2 AUTS2 UCHL5 FANCI DLL1 MMP23B SGSM1 TFDP2 KCTD10 IL12RB2 CEP78 PHLDB2 ERICH3 NCAM1 ADGRG1 BNC2 BOK ADAMTS1 C1orf174 KLRD1 ELOVL6 PPM1L TRPV3 GK5 HAVCR1 RTKN KLRC1 GZMB TBC1D31 RHOBTB3 ARVCF HELZ ADGRG5 ADAMTS14

Column: pone.0138726.s006.xlsx-Immune_molecular_modules-CD3D_mod
Genes (74): PCSK1N LDLRAP1 SOD1 AGFG2 PRDX2 CCDC167 CD6 TCF7 AQP3 NOSIP ATP6V0E2 NCOR2 ADAMTSL5 UBASH3A RHPN1 LRFN3 RRS1 FAM241B CDR2 APBB1 HID1 MACROH2A2 MZT2A OCIAD2 SLC2A4RG IL7R AMIGO1 CD3D CFAP36 EEIG1 CD5 FAM171A1 LEF1 SUPT3H BICDL1 GIPC1 PERP CD3G ITM2A GAMT GPR171 ENO2 PLEKHB1 SIRPG CD3E MAL LCK TLE2 GOLGA7B THYN1 LDHB HSD17B8 CD27 PBX4 STMN3 FLT3LG TCEA3 CNPY4 RPS3 PRKAR1B IL32 SAMD1 BCL11B LIME1 THEMIS TMEM204 IFT38 C12orf57 CFAP68 HABP4 CD2 NPM3 LEPROTL1 BNIP3

Column: pone.0138726.s006.xlsx-Immune_molecular_modules-CD3E_mod
Genes (84): IL32 PBX4 GAMT LAT PRKCQ MGAT4A SLC2A4RG CD3D SPOCK2 SLC22A17 CD5 LCK RNF157 ATG9B STMN3 CFAP36 IL7R TCEA3 TMEM116 CDR2 CNPY4 FLT3LG GALNT12 ADAMTSL5 PRKAR1B SV2A RASGRF2 MACROH2A2 LEPROTL1 FAM241B ABCD2 BCL11B TRABD2A NMT2 AQP3 HID1 CD3G SNPH APBB1 CD6 ITK ATP6V0E2 ATP8B2 AGFG2 PLEKHB1 CAMK4 MLLT3 THEMIS CCDC85C THEM4 IFT38 CDC25B RHPN1 C12orf57 BICDL1 SUPT3H TNFRSF25 GOLGA7B LRFN3 NCOR2 TCF7 ENO2 GIPC1 TC2N LMTK3 AMIGO1 TLE2 LIME1 HABP4 LDLRAP1 PERP EEIG1 LDHB CDC50B UBASH3A HSD17B8 NAP1L3 LEF1 CD2 CD3E SIRPG ITM2A RRS1 TESPA1

Column: pone.0138726.s006.xlsx-Immune_molecular_modules-CD3G_mod
Genes (70): MACROH2A2 CAMK4 SIRPG IGFBP3 TC2N RORC ACSL6 ITM2A NCOR2 GRAP2 LCK CNPY4 AQP3 PDGFB CD3D PERP FLT3LG TMEM116 OGFOD1 HABP4 CCDC85C C12orf57 PRKAR1B TCF7 IL7R FAM171A1 NAP1L3 LDHB LIME1 HSD17B8 SLC2A4RG PRDX2 SNPH TLE2 DIMT1 LIMA1 DPP4 ABCD2 VSIG1 BNIP3 THEMIS AGFG2 BICDL1 ENO2 CD27 GOLGA7B LDLRAP1 IL32 ATP8B2 BCL11B UBASH3A IFT38 LRFN3 FAM241B CD3E CD5 ASF1A PLEKHB1 AMIGO1 CD2 TJP3 CD3G ANKH CD6 GPR171 RRS1 SPOCK2 ATP6V0E2 WDR89 GIPC1

Column: pone.0138726.s006.xlsx-Immune_molecular_modules-CD4_mod
Genes (99): PLA2G7 PID1 ALDH1A1 RRAS CD4 MYCL CREBL2 ASB13 APP INSR IQSEC2 M6PR CD33 AIFM3 S100A10 MTMR11 ATP5F1C DHRS4 CARD9 SLC43A3 NHSL3 NIBAN2 ADAM15 FCN1 CPVL NIPSNAP2 HNMT CRYL1 HADHA SRD5A1 KCTD15 NEURL1 SLC44A1 FNDC10 CST3 TGFBI CD86 SLC66A3 CNIH1 CD68 PLD3 ADA2 MARVELD1 GLCE ANO6 IL17RC PTGIR SOWAHC EIF4EBP1 ARHGEF10L RGS12 SELENON FXYD6 DESI1 CTSB ARMC10 NUP62 TNFRSF10D RAB34 RIN1 ZNF385A BACE1 CYFIP1 HK1 TTYH2 OAF NETO2 LIMS1 CRTAP RNH1 CLEC10A AGAP3 CACNA2D3 CAMK1 HDHD5 FUCA2 MAN2B1 ANXA2 MITF AP1S2 DLG4 KDELR1 GLUD1 AGPAT3 UBXN11 PEPD NAGA NIPSNAP3A ADI1 GAS2L1 RPS6KA4 COMMD9 MRAS ASGR1 PLXNB2 DAGLA MAP2K1 COMT UQCRC2

Column: pone.0138726.s006.xlsx-Immune_molecular_modules-CD40_mod
Genes (94): TSPAN13 ADAM28 CCDC32 CELSR1 KLHL14 UGT8 CR2 SAV1 KHDRBS2 BLNK TPD52 PMEPA1 TOP6BL ZNF860 FCHSD2 USP6NL FADS3 ABCB4 SMC6 QRSL1 SWAP70 DYNC2I2 COL19A1 PTPRK STAP1 MOB3B ITPR1 ZNF821 CCDC106 CD79A SLC2A5 PLPP5 RALGPS2 CNR2 KMO PAWR FFAR1 BANK1 LAMC1 CD40 OSBPL10 QSOX2 EBF1 RASGRP3 RAB30 PLEKHG1 POU2AF1 FCRL2 MEF2C TCF4 DPF3 FCRL1 SIPA1L3 BEND4 EIF2AK3 NIBAN3 CCDC50 SCN4A CIITA COBLL1 SLC9A7 NEK8 CDCA7L E2F5 CD19 SYNPO DENND5B KCNH8 PAX5 GNG7 STRBP BLK CXCR5 MS4A1 BCL11A ZDHHC23 KCNIP2 CD22 FCER2 TNFRSF13C LARGE2 SNX22 L1CAM AFF3 GGA2 PKIG ADD2 HLA-DOB CBLN3 AHNAK2 FAM3C HLA-DQA1 HLA-DOA BCL7A
